Paper: PMC7181699
Source: Rummagene, which extracts columns of genes from supplementary tables. Genes are given as human symbols even where the study used another organism, and not in the table's order.

Column: 41467_2020_15962_MOESM5_ESM.xlsx-Fig_S7c-Gene_ID; 41467_2020_15962_MOESM5_ESM.xlsx-Fig_S7c-Gene_symbol
Caption: a Mbnl**1**  Supplementary Data 1
Genes (48): ATXN7, TBP, FRA10AC1, ZIC2, TNRC6A, AFF2, HOXD3, ATXN2, HTT, GLS, RUNX2, COMP, FXN, AFF3, CACNA1A, RAPGEF2, ZNF713, TK2, ATXN10, PABPN1, DMPK, DIP2B, CBL, ATXN1, C9orf72, PHOX2B, ARX, XYLT1, JPH3, AR, TOP6BL, FMR1, HOXA13, CNBP, RFC1, NOP56, ATXN3, ATN1, TCF4, PPP2R2B, TAF1, BEAN1, SAMD12, FOXL2, SOX3, CSTB, TMEM185A, DAB1

Column: 41467_2020_15962_MOESM5_ESM.xlsx-Fig_S7d-e-Gene_ID
Caption: a Mbnl**1**  Supplementary Data 1
Genes (40): TNNT3, FHIP1A, D2HGDH, RNASE2, ORM1, CCDC141, CCNI2, EPPK1, PLAG1, ABTB2, XKRX, DBNDD1, MARCKSL1, HBB, ACVR1B, LDB2, MPO, ASB2, LRRC7, BPI, PPDPF, HBG2, ETFBKMT, CAMK1, HIC1, DSC1, P2RY2, HBA1, HEY1, H3C14, NR3C2, ZDHHC2, AZU1, GSN, CDK15, DSC2, CYP26B1, RELN, AKAP6, HEMK2

Column: 41467_2020_15962_MOESM5_ESM.xlsx-Fig_S7d-e-Gene_symbol
Caption: a Mbnl**1**  Supplementary Data 1
Genes (55): NR3C2, QTGAL, DSC2, EPPK1, PPDPF, H3C14, LST1, AKAP6, GSN, D2HGDH, H3C2, MICB, DBNDD1, ETFBKMT, DHX16, ATF6B, ELANE, FHIP1A, CYP26B1, ASB2, BPI, PLAG1, HEMK2, HEY1, CAMK1, HBA1, ACVR1B, DSC1, LDB2, TUBB, MPO, MARCKSL1, PPP1R18, HIC1, TSEN34, HBG2, ORM1, ZDHHC2, CCDC141, RELN, ABTB2, MMP28, B2M, CCNI2, XKRX, HBB, LRRC7, RNASE2, HLA-DOB, P2RY2, AZU1, TNNT3, CDK15, CTAGE8, IER3

Column: 41467_2020_15962_MOESM5_ESM.xlsx-Fig_5b-d-Gene_ID
Caption: a Mbnl**1**  Supplementary Data 1
Genes (145): NUMB, TTC7A, NCOR2, PRKCD, CNN2, PMF1-BGLAP, ATP8A1, TRERF1, FLCN, RASGRP2, ARHGEF1, FCSK, USP32, DNHD1, NIPBL, KIF13A, SUCO, ZFAND4, HP1BP3, FHIT, PPP1R12A, KANK2, SLC66A2, REXO2, SPOP, CARMIL2, PLD2, WHAMM, RTCA, CFL2, STK40, BCL2A1, SCARB1, KIZ, R3HCC1L, TBC1D15, NQO2, MYOF, TEPSIN, CS, PATL2, TLE4, FMNL3, CCDC18, MYO9A, SH3TC2, CD44, SLC37A3, ZDHHC7, FOXN3, POU2F2, SUGP2, CYP4F3, RNF121, ECHDC2, PRR5, OGDH, POU2F1, SERPINA1, IFTAP, LILRB3, SETMAR, NUMA1, MBNL2, TMEM150A, HIRIP3, DNM2, LRRFIP2, WDR20, ATG4B, TP53I13, SPTAN1, TPK1, RELCH, MARK2, PARP8, HNRNPH3, SFXN2, FYB1, SNX19, PHB2, CYTH1, CARF, MTA1, BAZ2B, GLMP, GIT2, CAMK2G, PHKG2, NUP62, AQP1, IL33R, SLC15A3, PPP6R3, BRD8, ACOT9, CPNE1, FPGS, TTK, TBL2, GUF1, RAB34, ANKMY1, IRF9, SMAD5, PPP6R2, UBQLN1, ARHGAP17, CLASP1, VPS29, PICALM, ODF2L, PLEKHM2, ATP10D, TPM2, XAF1, SULF2, CENPV, ZNF44, ADA, CCDC88C, ITSN2, MBNL1, CDK5RAP3, GPR137, MGME1, ACTN4, ITGA6, SYNE1, STRN4, MACROH2A1, WDFY3, PDLIM7, MYO15B, CD46, MAP4K4, TCF7, GPATCH4, MACF1, MCTP2, TMEM25, TANGO2, LILRA6, LEF1, LGALS9

Column: 41467_2020_15962_MOESM5_ESM.xlsx-Fig_5b-d-Gene_symbol
Caption: a Mbnl**1**  Supplementary Data 1
Genes (146): IL33R, RTCA, TANGO2, LRRFIP2, XAF1, ZFAND4, MARK2, DNHD1, ZNF44, POU2F1, ACTN4, CD44, ATP10D, SCARB1, PPP6R3, SLC15A3, MACROH2A1, CENPV, CCDC18, KIF13A, TCF7, WDR20, CLASP1, PHKG2, FYB1, CARF, MBNL2, TBC1D7, ITGA6, OGDH, BRD8, CS, SYNE1, SUCO, PLEKHM2, ARHGEF1, FHIT, ADA, SPOP, WHAMM, SFXN2, PICALM, GIT2, SPTAN1, DNM2, HNRNPH3, SUGP2, TP53I13, CPNE1, FOXN3, GPR137, TLE4, FPGS, LILRB3, ACOT9, CAMK2G, R3HCC1L, NUMB, MGME1, SMAD5, TMEM150A, CNN2, GLMP, KANK2, RNF121, TTK, NUP62, VPS29, KIZ, NIPBL, USP32, MYO9A, MYO15B, CARMIL2, NQO2, ARHGAP17, UBQLN1, LEF1, PPP1R12A, AQP1, BCL2A1, PHB2, CD46, SETMAR, ODF2L, SLC37A3, FMNL3, IRF9, FCSK, MCTP2, NCOR2, TPM2, HP1BP3, ITSN2, SH3TC2, HIRIP3, MACF1, PDLIM7, PMF1-BGLAP, CDK5RAP3, ZDHHC7, MBNL1, TBL2, SULF2, BAZ2B, GPATCH4, PRKCD, LGALS9, CYTH1, TRERF1, CYP4F3, RAB34, TEPSIN, PATL2, ANKMY1, ATP8A1, TMEM25, SLC66A2, PRR5, RELCH, STRN4, STK40, RASGRP2, TPK1, SNX19, CCDC88C, LILRA6, MAP4K4, PPP6R2, GUF1, PLD2, ECHDC2, POU2F2, SERPINA1, NUMA1, TBC1D15, MYOF, FLCN, MTA1, TTC7A, IFTAP, WDFY3, CFL2, ATG4B, PARP8, REXO2

Column: 41467_2020_15962_MOESM5_ESM.xlsx-Fig_5e_S9a-Gene_ID; 41467_2020_15962_MOESM5_ESM.xlsx-Fig_5e_S9a-Gene_symbol
Caption: a Mbnl**1**  Supplementary Data 1
Genes (35): ZDHHC7, POU2F2, BAZ2B, LGALS9, CLASP1, ARHGAP17, KIF13A, SPTAN1, MACROH2A1, SLC15A3, SYNE1, LRRFIP2, DNM2, ACOT9, PICALM, NUMA1, TCF7, GIT2, ITGA6, MBNL1, MBNL2, SNX19, NUMB, OGDH, ITSN2, STRN4, CD46, MAP4K4, LEF1, ACTN4, PLEKHM2, NCOR2, PPP1R12A, TRERF1, FMNL3

Column: 41467_2020_15962_MOESM5_ESM.xlsx-Fig_S10a-c-Gene_ID
Caption: a Mbnl**1**  Supplementary Data 1
Genes (1015): ANKRD13A, NLRC5, ZNF561, WDSUB1, TMEM183A, TRPC4AP, THOC5, MPHOSPH9, ZNF567, RAB29, KANSL3, STAMBP, PHPT1, PBRM1, ATF7IP2, LLGL2, ELP6, SLC38A10, TCF7L2, TDP1, MAP4K4, CAPRIN2, FMO5, FZR1, DPM1, ABHD14B, BRD8, SCAPER, SPAST, UPF3A, GLYR1, CCDC174, CFLAR, SNX25, HERC6, UNC50, BTRC, IKBKE, CHFR, PGS1, SRSF6, FECH, ZC3H13, SIKE1, CCM2, UBR1, ST3GAL1, TBCEL, MTRF1L, SNX16, PPP3CB, TRAM1, SETD3, EPB41, FAM193B, ESD, CAMK1, SP140L, SLC25A43, ZNF780A, USP53, KLHL28, MEAF6, ASCC1, UBE2I, COG6, DCAF6, PANK4, SLC4A7, CDC27, CREBBP, ENTR1, CAPN7, TCF12, POGZ, FAM13B, N4BP2L2, CHTF8, CNOT11, GLS, DHX33, ARHGEF7, BTN3A3, RBM6, SLC22A15, NIP7, GIGYF2, ALG5, INIP, MFN2, PPP2CA, CWF19L1, ZYX, RAB35, CHD2, KLHL7, PPIL3, SGPL1, DCAF10, ZNF638, ANKRD26, DPYD, NR2C1, AKT2, TMED5, PTAR1, GUK1, KLHDC2, NDUFA3, TRIM14, MLH3, MRPL33, TNFAIP8, KHDC4, TMEM33, DLGAP4, NAA16, ANKRD36, ZNF202, DECR1, ATM, ATXN7L3, MAX, RIF1, RASGRP1, AGA, ACTR8, SPART, MTFR1L, TOR3A, CAPS2, ECPAS, KCTD20, PCNX2, MPPE1, ICE2, SPIDR, PGGHG, ZFAND1, UGP2, SVIL, CYP20A1, JMJD6, RPS24, PDE7A, ZNF559, NARS1, NEMF, DPY19L3, PSMA5, SNRK, IRAG2, FCGR2B, DELE1, ACAP2, NAE1, ANKRD6, SPECC1L, SACM1L, STARD3, KMT2D, FIP1L1, GGCX, EPG5, BMAL1, ACVR2A, ANGEL2, TRAF3IP3, EDEM2, SLC30A9, CISD1, DENND3, RBM27, ACAD10, TRAPPC2, PRKRA, RSRC2, R3HDM2, GPALPP1, SLA2, MYCBP2, MEMO1, RBM38, BRWD1, OXR1, AKAP13, RBM33, KPNB1, SELENOI, TLE3, SUPT20H, MRPL21, NBEAL2, BORA, ANKRD50, INSIG1, GBP4, CANT1, TRIM37, C4orf33, MORF4L2, TNPO1, BLOC1S6, ZNF480, SMC5, JAML, NDUFB5, UBE3C, MMS19, METTL6, MYO9A, ATR, NIN, CCP110, SETD2, ZNF519, IDE, ITGAX, RSPH3, MAP4, DLST, VKORC1, RGL4, AFG3L2, TVP23C-CDRT4, NF1, DHX30, MFSD8, UBE2R2, AP2M1, IFT80, BRD9, DSTYK, SLC30A5, PMS2, GALM, LYST, ASPH, MS4A4A, ZBTB1, PARP14, ATPAF2, STX16, ZDHHC16, USP7, FAM193A, PRKAG1, SENP5, RNF121, NT5C, GOLGA7, RCOR3, CARS2, DIS3L, AK2, PTPN22, COG4, SEC31B, CEP120, RNF135, KBTBD3, EPB41L3, JOSD1, FOXJ3, USP9X, TAF1D, THBS1, RCBTB1, SLC66A2, CHD3, UTP15, ACTN4, SLC37A3, ZNG1F, TAF1B, HAUS3, ATF2, MASTL, TSR2, DMAC2L, PHKB, DYNC1I2, ANKRD28, CLK2, ZMYND8, TRMT2B, CARF, TFDP2, CIITA, PPM1A, NCBP2, ACSL1, IFNAR1, SAMD9L, VPS13B, TMTC1, ATG4C, CCNC, WDR33, INTS10, ZNF346, POLR2E, RNF125, NUP88, PPP3CA, DOCK10, STK38, ARAP2, NCOA7, SLMAP, PEDS1, THADA, PAAF1, TOMM40L, FEZ2, THOC6, NOL8, MIOS, CD300LF, PLB1, ZBTB33, KLRF1, NCEH1, USF3, WDR37, LRPPRC, MSI2, NUP85, TTC39C, PCM1, CALHM6, ADD3, DCUN1D4, HUS1, ABCD4, OXCT1, MYNN, KDM5C, PTPRA, GMPR2, EIF2A, ZNG1A, SEC31A, CEP20, TRAPPC6A, LUC7L3, CIZ1, PARP11, ZBTB49, WDR41, SENP6, UGGT1, FANCA, ANAPC15, TMCC1, GALT, ZNF607, DGKA, WASHC3, HPS5, ERAP2, LETMD1, GPR132, SSH1, TDRD3, ABHD5, CHTOP, SLAIN2, PDSS2, GBF1, TNIP1, RIOX2, GMIP, TSPAN32, EFCAB13, PPP1R7, METTL2B, USP14, ABHD18, STRAP, TMEM254, TOPORS, TRAPPC10, NAB1, NLRP3, ARHGAP27, RPE, PPP2R5A, ACOX1, PPIE, GSS, BNIP2, LPIN2, BFAR, ARHGAP45, COA4, PCYT2, CRYZ, ROCK2, TAF2, CCDC146, FDPS, DPEP2, CNOT8, MKKS, ACIN1, RAD50, XPO7, KAT6A, DCTN2, TMEM218, MAPKAPK5, MIS12, ATP11C, CEP63, PPP1R12B, PLXND1, GIT2, FAM76B, COQ5, DNM1L, EIF3M, STRBP, CAMTA1, CWF19L2, TMEM234, PTPRC, PYROXD2, AK1, UBAP2L, ZNF141, UMPS, BCAS3, ACER3, NPRL2, ENY2, RECQL, JARID2, PDIA5, ZBTB40, NRDE2, USP39, SH3YL1, NUP210, ERMARD, TMEM62, SNAP23, PDCD10, NIPBL, ARRB2, CLINT1, SLC38A9, PUS7L, TARS2, CPSF7, METTL8, PICALM, TSN, ZSCAN32, DDX47, MFNG, ECSIT, PRKAG2, RBBP4, GKAP1, PXK, DPP7, MRPL1, AVL9, CCDC93, VPS8, FCRL1, ZNF701, CTDSP1, LEPROT, SANBR, VMP1, DAB2, WASHC2C, OSBPL11, PMF1-BGLAP, TMEM116, NCAPG2, NPEPPS, METTL15, TM7SF3, RSPRY1, RIPK1, FLT3LG, MIA2, LRRK2, YAF2, IL6ST, LZTR1, PHYKPL, PRMT7, N4BP2, UFSP2, LCORL, CASS4, CCDC191, BCL2L11, STAG2, TVP23B, ABCD2, TRA2B, SNX10, BCL2L1, FTSJ1, RAD52, CENATAC, PHF20L1, PDE4B, CLK3, LIN9, ETFA, MYL6, UQCRH, SLC35H1, JKAMP, SIGLEC10, TPK1, ANO6, CHMP7, FBXO4, UBE2F, HDGF, COX18, PEX19, TSLIG1, ZZZ3, SS18, SCML4, LIMA1, SUB1, SLC11A1, GBA2, INPP5D, SLC8A1, NGLY1, RAB31, EEA1, MACF1, CD44, RMDN2, SSBP4, CAMK2D, NSMF, PCNX1, PCNT, P2RX4, DENND5A, TMEM94, RHEB, NELFCD, FAN1, IL7R, AREL1, EEF1B2, CEACAM4, LMBR1, MYL12A, GPN1, HEATR5B, GRK3, ADAP2, TTC31, CRYBG1, ZNF76, SYNE2, PTPN7, RCBTB2, ZNF44, NCOR1, ATP6V0D1, KLRD1, CEP192, PEDS1-UBE2V1, SECISBP2, ZNF43, MCCC1, CCNDBP1, ZSCAN25, ZMPSTE24, RETSAT, MUS81, AKNA, RFC1, ZC3H11A, TESPA1, DMTF1, PCBP2, PEX2, UBE2D2, EIF4E, MCCC2, CEP152, SLC25A29, MRTFA, NPHP3, CUL9, ANXA2, PTTG1IP, PRKCE, LRRFIP1, TRAFD1, PRMT3, PARP15, FGD2, HPS1, CHORDC1, SLC39A9, FAXDC2, MRPL35, NDC1, CHD1, HSCB, OPTN, MRPS27, ZNF211, NFATC3, EPSTI1, SNRNP70, STK38L, DHX32, GTPBP10, CCDC25, TNIK, CHD8, KIF1B, PNPT1, KLC4, IFI6, FLOT1, TDG, NRF1, PSME3IP1, ANXA11, TAFAZZIN, UTRN, PTGS1, ZNF593, TOM1, MLLT10, ANKAR, MCTP1, ANKRD10, ARIH2, CLASRP, PAFAH2, PDCD4, EZH1, ANKRD36B, TPRKB, ZNF585A, RASAL3, ZNF493, SERGEF, NSFL1C, ITGAE, ZNF426, QARS1, SIRPB2, DIPK2A, RICTOR, TNFSF13B, UFD1, TAF1, SLC30A6, HMBOX1, PHF3, ARFGAP2, BMP2K, ITCH, FBXW11, GMFG, TJP2, BID, LY75, GAK, DNAJC1, DDX60L, IKZF1, GOT2, ALKBH3, HARS1, AP5M1, CDKL1, DNAJC25, SMARCC1, SOCS2, TMTC3, SREBF2, SLC6A6, PSMC5, MRPL52, SRSF2, PIN4, RASGRP3, ZYG11B, COX11, REPS1, HECTD1, HSD17B4, WDTC1, WNK1, TTC27, MRPL43, POT1, ARL13B, RABL3, CCDC50, SUZ12, ZNF664, APTX, C5orf22, TESK2, SLC20A2, DENND6A, MBIP, POLK, TANGO2, PIN1, ATXN3, RALGAPA2, BUD23, OFD1, GARS1, PIGG, RNF217, TRIM21, MFHAS1, C11orf21, BTN2A2, CD59, CLPB, RHOQ, IMPDH1, SON, CD300A, RBBP9, MRRF, ASAP1, USP47, NDUFAF5, PDE8A, NCOA1, CNEP1R1, RALB, PPP6R2, SLC12A2, ZNF669, GATAD2A, ARID4A, POC1B, SLC12A6, SETD9, CFL2, PIK3C3, BPNT2, MRPL48, ZEB1, NAA25, ARHGEF9, NFS1, RC3H2, FRMD4B, PILRB, AGPAT5, LTBP4, BLTP1, ABCC4, TOGARAM1, GATC, VPS33B, POLA1, MCM8, HERPUD1, CCDC142, HDAC1, BST1, CASP10, NCAPH2, DPP8, PHKG2, ZNF26, ARPP19, IL18R1, METTL13, FAM91A1, AKAP8L, ITGB1BP1, PARP12, EED, FBXO7, CCDC90B, PHF21A, TRIP11, DHTKD1, INO80, MAPK8, ZNF506, KMT2A, SLC7A6, IL2RA, OTUB1, MIGA1, ATG7, TLK2, YY1AP1, DYM, MTRR, ERC1, CD83, TDRKH, SIK3, NKIRAS2, R3HCC1L, SF3B3, DPH7, FCMR, SYNE1, WDR19, CASP8, RUFY3, PUM1, GLT8D1, USP32, METTL23, IL32, CCAR1, PPWD1, SERPINB1, LRBA, RALGAPA1, DHPS, KXD1, ANAPC1, USP28, TM6SF1, WARS1, ASXL2, PKN2, ZNF420, PRDX5, SLC39A10, NEDD8-MDP1, METTL3, DROSHA, G6PD, TCF25, IRF1, NBPF26, FAM169A, SRSF5, SPRING1, ZNF28, ATXN1, ZNF600, GOSR2, NCALD, HERC3, DCLRE1C, AGPAT3, HERC4, SFMBT1, SETDB1, UBE2D4, ZNF765, MKNK1, IFT122, PRUNE1, PSME4, ZNF106, IL1RAP, CD28, RECQL5, DRAM2, PIK3CD, IRF7, TES, MAK16, TCIRG1, IGF2R, ZNG1E, TCOF1, LSM1, VNN2, BZW2, CPNE1, HLA-C, TRAK2, EIF2S2, FIG4, ZNG1C, ELMOD3, ACSM3, NUP42, NT5C3A, TRAF5, SKA2, RPP30, UBE2Q2, SLFN11, ATP6V0A1, MRPL53, GAPVD1, PI4KB, PRIMPOL, TXNRD1, AFDN, QKI, SEC11A, PYROXD1, SMAD2, ZNF75D, BTN3A1, ZC3H7A, ZEB2, AKAP10, NT5C2, RBM12B, PKD2, ST3GAL6, PPP2R5C, RPRD1B, PLEKHG3, AKAP9, ZFP62, CDC16, SLC4A8, ESYT2, SETD5, TRIT1, OCIAD1, CLK1, MCM3, CABIN1, ABHD17B, PIK3CB, ZNF195, PRDM15, NOL10, HMG20A, FYB1, SUSD3, TATDN3, NSD1, TRPS1, KLHDC4, ITK, SETDB2, PSMD3, ENGASE, ERMP1, PPP4C, RBM23, CREM, FLAD1, TTC13, DENND4C, EIF3H, PATL2, TAF15, FOXP1, ARHGEF11, TECPR2, ZNF483, SPDL1, WDFY3, MRPL11, NAA10, NME6, SRRM1, INTS8, NVL, POP4, SP140, PNKP, ARHGEF12, ELF1, ZBTB44, HELQ, ZNF532, SPOP, CTNNBIP1, PSMA4, MRPS10, ARHGEF1, WASHC2A, GALK2, MSH3, ZFX, USP4, RALGPS1, FER, PITRM1, SRBD1, TSPAN5, RAPGEF2, SFI1, ESCO1, EIF2D, TMEM135, KDM4B, DDX39B, MEI1, NSD3, POLL, GTF3C5, AP1AR, SART3, LRRFIP2, MCRS1, GABPB2

Column: 41467_2020_15962_MOESM5_ESM.xlsx-Fig_S10a-c-Gene_symbol
Caption: a Mbnl**1**  Supplementary Data 1
Genes (1013): NAA10, PIN4, POP4, TOM1, PGS1, WDSUB1, FECH, USP47, CCDC174, PHPT1, ESCO1, CCP110, TMTC3, ACAD10, SNX10, MRPL33, LIMA1, CLASRP, POLL, RGL4, FLOT1, BPNT2, PARP11, FOXP1, SVIL, GOLGA7, ATF7IP2, USP4, GLYR1, KANSL3, RALGPS1, KPNB1, EIF2S2, SSH1, LZTR1, MAPK8, CHD2, ENTR1, MCTP1, LCORL, KLRF1, DPP8, NLRC5, MUS81, TRAPPC6A, SAMD9L, SETD9, PEDS1-UBE2V1, ANKRD36, IFT80, ZBTB44, TRAF3IP3, THOC6, ABHD18, COX11, NRF1, HMBOX1, PTTG1IP, CDC27, ASXL2, SLC35H1, NLRP3, ERC1, UBR1, TMEM116, PRDM15, SNX16, AKAP9, NKIRAS2, SUB1, DRAM2, AKNA, ZNF638, UBAP2L, GAPVD1, RABL3, FAN1, TDRKH, EIF3H, PPP2R5A, ZBTB1, ZNF43, ATR, MLH3, ANAPC15, KIF1B, P2RX4, RALGAPA1, IKBKE, TPRKB, SLC22A15, ATP6V0D1, PSME3IP1, CD59, ADAP2, CIITA, PLEKHG3, TOMM40L, CHD8, ZNF28, COA4, PANK4, UFD1, JAML, RIOX2, THADA, DLST, CD300LF, RETSAT, BRD9, RALB, BMAL1, TDP1, SKA2, RHOQ, NARS1, PCBP2, MAX, CCDC93, SLC66A2, UBE2I, COG6, AFG3L2, HARS1, STAG2, RHEB, FAXDC2, CASP10, TCF25, USP53, RPE, KLHL28, IL2RA, BUD23, RUFY3, SLC38A9, HUS1, PKD2, ZNF141, CUL9, ESD, PPP1R7, FLAD1, IL6ST, BTRC, ELMOD3, ZEB1, RBM38, SUZ12, PDE8A, MPHOSPH9, ARRB2, AGPAT5, CHORDC1, DENND5A, TRAFD1, DNM1L, EEA1, PIK3CB, SGPL1, MAP4, NEDD8-MDP1, UBE2D2, SLMAP, TRAK2, ZNF202, NR2C1, CD28, EIF3M, ZNF26, MCCC1, RMDN2, RICTOR, SLC39A9, UBE2Q2, ARHGAP27, DCAF10, SP140, RSPRY1, CAMK1, KMT2D, PRUNE1, RAB29, WDR19, TRAPPC2, SLC4A7, BCL2L1, NBEAL2, GTF3C5, ATM, ZNF211, JARID2, CANT1, MLLT10, ANKRD10, DPEP2, NBPF26, TRIM37, TRPC4AP, TAF2, EIF2D, DOCK10, SIKE1, DELE1, MRPL43, MYL6, METTL2B, NAE1, MORF4L2, DENND6A, MPPE1, STK38, NME6, CALHM6, MFSD8, HELQ, KDM4B, MFNG, PRDX5, GGCX, SLC30A9, GBA2, HDAC1, TESPA1, FMO5, ALG5, LY75, SLC25A29, SMAD2, CD300A, SS18, BST1, TCOF1, ZNF483, COX18, MMS19, PTPN22, CWF19L2, PPM1A, MEAF6, PAFAH2, JMJD6, MRPL21, ZNF532, NSFL1C, GMPR2, SFMBT1, PMS2, CLINT1, DDX47, MEMO1, VNN2, TCIRG1, DPH7, PHF20L1, ANGEL2, METTL13, MRRF, DENND3, STK38L, MTFR1L, FDPS, ICE2, CPNE1, TOGARAM1, NCOA7, TCF12, NCAPG2, CFL2, CCDC142, DPYD, CISD1, MASTL, RNF125, CHFR, JOSD1, NUP210, SLC11A1, FEZ2, DDX39B, IRF7, POLK, POLR2J3, DHX33, NAA16, PICALM, TM6SF1, ZNF76, FCGR2C, METTL6, PCYT2, EDEM2, ATG4C, MCM3, NDUFAF5, EFCAB13, ARAP2, R3HDM2, ACVR2A, ENGASE, MEI1, RASAL3, CAPS2, RBM23, BMP2K, MRPL53, NCAPH2, ARPP19, METTL23, GRK3, PYROXD1, FRMD4B, CLK3, HAUS3, ARHGEF11, CNEP1R1, WASHC3, GUK1, NAA25, ZC3H7A, SLC12A6, MTRR, ACAP2, ITK, EED, DMAC2L, MBIP, STRAP, PPP4C, ZNF664, ADD3, TSR2, PSMC5, CEP152, GPN1, PEX2, NT5C2, SIRPB2, TTC31, ZNF600, NOL8, CEP192, SPAST, PYROXD2, GIGYF2, TMEM33, KXD1, ANXA2, PPP6R2, DPP7, CCDC25, LPIN2, INPP5D, CPSF7, PTPRA, KLRD1, CLPB, TCF7L2, TNIP1, ESYT2, ATXN7L3, ARID4A, KLHDC4, RECQL, EIF4E, ZFAND1, C5orf22, TTC13, ASPH, GOT2, ST3GAL6, PARP14, SLA2, RNF135, NFS1, CCNDBP1, ACOX1, RIPK1, BFAR, BRWD1, PITRM1, ZNF480, SUPT20H, YY1AP1, POGZ, SCML4, CAMTA1, ZNF669, PRKCE, INO80, NRDE2, USP39, GALM, MRPS27, WDTC1, UGGT1, POT1, MCCC2, RBM27, PPIE, ELP6, NPEPPS, KBTBD3, MAK16, HERC4, BID, RAD50, TSPAN32, ELF1, CIZ1, ZYG11B, ZNF195, PSME4, DROSHA, CASS4, SPOP, DNAJC1, DHTKD1, LYST, WARS1, ARHGAP45, RALGAPA2, ZC3H13, DHX32, ZNF493, MRPL35, ZNF519, CNOT11, RSPH3, SLC20A2, PPP2R5C, PCM1, MRPS10, NDUFB5, VMP1, AREL1, ACSL1, SLC38A10, FAM76B, MIOS, ECPAS, BCL2L11, MSH3, DDX60L, TMEM135, PAAF1, UGP2, THOC5, SCAPER, INIP, UBE3C, HSCB, CABIN1, CDKL1, STRBP, NCOA1, FIG4, BRD8, ZFP62, OCIAD1, FTSJ1, EPG5, NUP85, CENATAC, GATC, VPS33B, USP9X, PDE7A, CREBBP, PTPN7, ABHD14B, PIGG, ARIH2, TMEM254, PNPT1, TPK1, SRSF5, RCOR3, IL32, LRPPRC, VKORC1, UTRN, ANXA11, TAF1, CEP63, AVL9, KLHDC2, MACF1, RPS24, GLT8D1, LRRK2, THBS1, KDM5C, PARP12, OSBPL11, DAB2, OXR1, TAF15, IDE, ABHD5, ACER3, SETD2, PPWD1, FYB1, ZNF780A, RAB35, UBE2F, FCGR2B, NCALD, NT5C, SREBF2, REPS1, COQ5, SLC6A6, CCDC191, SP140L, ALKBH3, ACTR8, ZNF567, RASGRP1, PPP3CB, ERMP1, INTS8, PIN1, ZNG1E, TES, SLC30A5, OXCT1, CDC16, LETMD1, NOL10, DENND4C, TRIP11, ATP11C, KAT6A, ATG7, ERMARD, SART3, UQCRH, ZMPSTE24, ITGAX, TESK2, SIGLEC10, KLHL7, NEMF, IRAG2, WDR37, PCNX2, TECPR2, WASHC2C, FBXO7, OPTN, ZBTB40, IKZF1, ZNF75D, EEF1B2, NCBP2, IFNAR1, MRPL52, SRBD1, PTGS1, KMT2A, ZNG1A, SANBR, IL7R, ANKRD13A, PLB1, UMPS, CHMP7, TBCEL, CCDC90B, SNRNP70, CHTOP, PI4KB, PLXND1, YAF2, AKAP13, TRAF5, ZNF607, GATAD2A, N4BP2, SIK3, ZNF106, AKAP10, PDSS2, CCM2, MKKS, ATP6V0A1, HEATR5B, ZNF44, SH3YL1, PBRM1, ERAP2, GKAP1, TBC1D7, SPDL1, NSD1, ABHD17B, PHKG2, CHD3, NELFCD, FCMR, RASGRP3, CHD1, DYM, SNX25, RAPGEF2, RNF121, AK1, MRTFA, TMEM218, SLC12A2, CAMK2D, ZNF585A, EPB41L3, TJP2, GABPB2, NF1, IRF1, WNK1, CYP20A1, ZNF701, TRAM1, MFN2, EIF2A, CTNNBIP1, AK2, MYNN, SRSF2, RNF217, EPSTI1, UFSP2, IFT122, RPRD1B, SERGEF, AKT2, IFI6, PPP1R12B, ZNF346, ZC3H11A, ANKRD50, PRIMPOL, ANKAR, ABCC4, RPP30, CREM, UNC50, FAM193B, CEACAM4, ZNG1F, PPP2CA, TRIM21, MYL12A, PRMT7, C4orf33, USP32, NFATC3, ARHGEF9, HMG20A, MRPL48, CWF19L1, ABCD4, AP2M1, SRRM1, PIK3CD, LRRFIP1, MYO9A, GAK, DCUN1D4, DNAJC25, ZNF561, SLC7A6, DSTYK, RCBTB1, RECQL5, NPHP3, ARFGAP2, SUSD3, TLK2, PHKB, HSD17B4, PRKAG1, TDG, PSMA5, HLA-C, TOPORS, INTS10, ROCK2, PEDS1, PHF3, METTL8, SYNE2, PCNX1, AGA, PKN2, DCTN2, PSMD3, APTX, RSRC2, TATDN3, UPF3A, GTPBP10, PTAR1, BTN2A2, ZFX, STAMBP, MS4A4A, RBM12B, MIGA1, ACTN4, HECTD1, MIS12, NUP88, DMTF1, SEC31A, TRMT2B, BTN3A1, LSM1, MAPKAPK5, ZNF593, NDUFA3, TNPO1, ASAP1, SLC30A6, FLT3LG, PEX19, FAM13B, CLK2, SETDB2, AGPAT3, FIP1L1, FOXJ3, CHTF8, SENP5, PDCD4, MCM8, DHX30, SLC8A1, AP5M1, TXNRD1, METTL15, TANGO2, SMARCC1, ZYX, TTC39C, DPM1, SLC4A8, PPIL3, SLAIN2, CCAR1, MSI2, RBBP4, LMBR1, SETD5, ZNF765, CASP8, HDGF, OTUB1, FZR1, VPS13B, LTBP4, AP1AR, PPP3CA, NIN, KCTD20, PTPRC, TTC27, PDE4B, PATL2, DGKA, IMPDH1, ARHGEF1, GPALPP1, G6PD, MKNK1, DPY19L3, HPS5, ASCC1, KLRC4-KLRK1, NAB1, MRPL1, SELENOI, TOR3A, RBM6, ECSIT, ATXN1, GPR132, ZBTB33, USP7, ANAPC1, TMEM62, CFLAR, PCNT, ARHGEF7, DYNC1I2, LRRFIP2, FAM193A, ATXN3, SLC25A43, METTL3, SEC11A, CCNC, ZNF420, ZSCAN25, POLA1, WDFY3, SETDB1, RAB31, DCAF6, IL1RAP, FBXW11, PMF1-BGLAP, MCRS1, NCEH1, MRPL11, SLC37A3, NIP7, TMEM234, NIPBL, GSS, USP14, NUP42, SEC31B, PSMA4, PUM1, DLGAP4, RBM33, TRA2B, IGF2R, TMEM94, MFHAS1, MYCBP2, ZEB2, USF3, AKAP8L, CCDC146, SPIDR, CD44, ATF2, ZBTB49, BNIP2, TVP23C-CDRT4, JKAMP, EZH1, GMFG, GALT, PRMT3, ITGAE, ZZZ3, RC3H2, NGLY1, TLE3, BCAS3, ZNF559, PUS7L, COG4, RBBP9, TNFAIP8, DECR1, SECISBP2, MIA2, DHPS, XPO7, DCLRE1C, SON, SNAP23, ST3GAL1, HPS1, CAPRIN2, GIT2, PGGHG, BLTP1, SLFN11, GOSR2, LIN9, FGD2, TRIT1, PDCD10, PNKP, FAM169A, ETFA, UTP15, GBP4, TSN, ANKRD26, POC1B, GBF1, N4BP2L2, TARS2, ARL13B, SPECC1L, UBE2D4, ABCD2, MAP4K4, ACSM3, BLOC1S6, SF3B3, IL18R1, RAD52, SYNE1, SNRK, RCBTB2, ANO6, TVP23B, KLC4, C11orf21, STARD3, FCRL1, TSPAN5, SMC5, PIK3C3, LEPROT, SFI1, PILRB, CNOT8, NT5C3A, RFC1, TNIK, TAF1D, ANKRD28, ZNF426, DIPK2A, NDC1, FANCA, SSBP4, LLGL2, LUC7L3, QKI, TMCC1, TFDP2, ANKRD36B, WDR41, WDR33, CAPN7, CD83, CARF, TSLIG1, RIF1, TNFSF13B, TMED5, SLC39A10, ZSCAN32, INSIG1, BZW2, CTDSP1, SOCS2, NSMF, LRBA, PRKRA, CLK1, TRAPPC10, PARP15, CCDC50, POLR2E, SENP6, BORA, HERPUD1, PXK, AFDN, MTRF1L, NPRL2, SERPINB1, ARHGEF12, CEP20, HERC6, R3HCC1L, PHYKPL, SACM1L, ENY2, NVL, ATPAF2, ZMYND8, SRSF6, TMTC1, KHDC4, CRYZ, TAF1B, ZDHHC16, TDRD3, ACIN1, FER, UBE2R2, ANKRD6, ZNF506, NCOR1, TMEM183A, BTN3A3, PRKAG2, TRIM14, TM7SF3, ITCH, PDIA5, EPB41, VPS8, HERC3, FAM91A1, DIS3L, GLS, SPART, ITGB1BP1, GMIP, OFD1, SPRING1, NSD3, USP28, FBXO4, CEP120, TRPS1, PHF21A, CARS2, STX16, SETD3, GALK2

Column: 41467_2020_15962_MOESM5_ESM.xlsx-Fig_S10e-Gene_ID; 41467_2020_15962_MOESM5_ESM.xlsx-Fig_S10e-Gene_symbol
Caption: a Mbnl**1**  Supplementary Data 1
Genes (8): MAP4K4, USP32, MYO9A, PATL2, PMF1-BGLAP, LRRFIP2, TANGO2, ACTN4

Column: 41467_2020_15962_MOESM5_ESM.xlsx-Fig_S10i-Gene_ID; 41467_2020_15962_MOESM5_ESM.xlsx-Fig_S10i-Gene_symbol
Caption: a Mbnl**1**  Supplementary Data 1
Genes (31): SPOP, MACROH2A1, MBNL1, PICALM, PPP1R12A, CCDC88C, USP32, STRN4, ZDHHC7, R3HCC1L, LEF1, NUMA1, CNN2, CARF, CPNE1, DNM2, SYNE1, RNF121, FLCN, PRR5, ATP8A1, MCTP2, PDLIM7, FPGS, SUGP2, BRD8, OGDH, BAZ2B, GIT2, LRRFIP2, CD46
